Source: Rummagene, which extracts columns of genes from supplementary tables. Genes are given as human symbols even where the study used another organism, and not in the table's order.

Genes (6): CRP, IL6, IL10, VEGFD, CCL22, CXCL10
Column: fimmu-13-964179.nxml--Variable
Caption: ( Table 7 and Figure 1 ). AUC (95 percent confidence intervals) were CRP 0.9**8**  Area under the receiver operating characteristic curve, sensitivity, specificity & cutoff values of specific markers in discriminating mild/moderate and severe COVID-19 patientsCRPSAAIL-6IL-8CXCL10TNF-αIL-10VEGF-DCCL22VCAM-1

Paper: PMC9359079
